Paper: PMC12782164
Gene lists read by software from the paper's tables and supplementary files (Rummagene). Names were converted to human gene symbols, whatever the organism studied; row order is not kept.

Column: awaf268_supplementary_data.pdf-0-Primer_ID
Genes (24): BCL2A1, CD14, CD69, CST7, CTSH, DUSP2, EGR1, FCER1G, GZMK, IFITM2, IFITM3, ITGB2, JUNB, KCNA3, LIPA, MYC, NAMPT, PDIA4, PDIA6, PRDM1, PRDX5, RGS1, RIPOR2, XBP1

Column: awaf268_supplementary_data.pdf-1-Primer_ID
Genes (11): CD69, CD8A, CTSH, DUSP2, EGR1, IFITM2, MYC, PDIA4, PRDX5, RGS1, XBP1

Column: awaf268_supplementary_data.pdf-2-Primer_ID
Genes (18): BCL11B, CCR7, CD2, CD3D, CD3E, CD52, CD6, CD63, CD74, DUSP1, GIMAP5, IL32, LAT, LCK, LEF1, NCOR2, TRAT1, TRIB2

Column: awaf268_supplementary_data.pdf-3-Protein
Genes (19): CCL25, CCL7, CD244, CD274, CD6, CD8A, CDCP1, CSF1, IL10RB, IL12B, IL17A, IL17C, IL18, LIFR, MMP10, SLAMF1, TNFRSF9, TNFSF10, TNFSF11

Column: awaf268_supplementary_data.pdf-4-Protein
Genes (13): CD244, CD6, CD8A, CXCL1, CXCL10, CXCL11, IFNG, IL12B, LTA, STAMBP, TNFRSF9, TNFSF10, TNFSF14
